Gene lists read by software from the paper's tables and supplementary files (Rummagene). Names were converted to human gene symbols, whatever the organism studied; row order is not kept.

Genes (11): ATP5PF, F10, F11, F12, F2, F3, F5, F7, F8, F9, MAMLD1
Column: gels-08-00737.nxml--Formulation
Caption: (CC) design software resulted in the generation of 18 runs with four center points. **Table 1**  The independent variables used for optimizing different formulations and the detected results of dependent variablesAF1F2F3F4F5F6F7F8F9F10F11F12F13F14F15F16F17F18

Paper: PMC9689995
